Source: Rummagene, which extracts columns of genes from supplementary tables. Genes are given as human symbols even where the study used another organism, and not in the table's order.

Genes (74): TNFRSF11B, IL7, TNFSF12, SIRT2, IL2RB, LIFR, AXIN1, IL20RA, CXCL8, CCL28, TNFSF11, SLAMF1, IL13, IL4, CCL3, SULT1A1, NTF3, STAMBP, KITLG, HGF, IL12B, IL6, TNFSF10, TNFRSF9, CD40, GDNF, IL5, IL10RB, CSF1, CCL7, CCL23, CCL4, CCL8, CST5, TGFA, CDCP1, IL33, CCL20, NRTN, ARTN, IFNG, S100A12, CD5, IL18, CXCL10, CCL13, CXCL11, LTA, ADA, LIF, CD8A, CCL19, CD6, TNFSF14, VEGFA, CXCL5, IL2, TNF, CCL11, CD274, NGF, OSM, MMP10, CXCL1, TSLP, DNER, FGF19, CXCL6, CCL25, CCL2, CXCL9, CD244, CX3CL1, IL10
Column: v1.xml-Table_3-Protein

Paper: PMC13508390
